Paper: PMC9961601
Source: Rummagene, which extracts columns of genes from supplementary tables. Genes are given as human symbols even where the study used another organism, and not in the table's order.

Column: ijms-24-04251.nxml--Gene_Protein_Name
Genes (15): CA1 CA10 CA11 CA12 CA13 CA14 CA2 CA3 CA4 CA5A CA5B CA6 CA7 CA8 CA9
